Gene lists read by software from the paper's tables and supplementary files (Rummagene). Names were converted to human gene symbols, whatever the organism studied; row order is not kept.

Genes (6): TLR4, TEK, OLR1, PLAU, AGTR1, SPP1
Column: Table_2.DOCX-0-mRNA
Caption: total of 34 candidate miRNAs that were predicted to modulate the six qualified IRGs (**Supplementary Table 2**)  The mRNA-miRNA pairs predicted by the TarBase database  Click here for additional data file

Genes (1723): CACNA1D, UMODL1, SYNPO2, FUT2, LAMC3, FCRL5, CEMIP, MMP7, ADGRF4, MGAM, SERTM1, CLDN5, LRIG3, RYR2, SLC29A2, SLC14A1, RBMS3, P3H4, SERPIND1, ERVFRD-1, TMEM47, PPM1F, UGT2B28, CHRM3, DOCK4, HNF4G, TK1, CA14, ITGA11, NKD1, WIF1, SH3GL3, MEIS2, SORD, DKK2, CLIC6, PPBP, CEACAM1, SERINC2, MYBL2, CDCA7, PODXL2, RGS22, ANXA9, SGPP2, ADGRL4, CDCP1, TNFRSF12A, SOX2, HSH2D, ANGPT1, PLA2G2D, GALNT7, EBF1, CCL23, CAVIN2, KANK4, PEAK1, SOX17, EPB41L3, CFL2, PTPN21, TEK, CAPN8, ZBED2, MS4A15, SMAD6, CASS4, SLC19A3, HSD17B6, AIFM3, MS4A2, PRDM11, MME, RECQL4, CDK1, ALPK2, CPEB1, EGR3, ADGRD1, S100A12, DDX43, ITIH5, SPAG4, PROC, SCN2B, PBK, PTPN5, LIFR, TTLL7, NCAPG, RBM34, ENTREP1, CCDC68, MMP10, TPPP3, FBLN5, MAPK11, CENPM, CMTM2, LCN6, KCTD16, SLC39A11, C1orf115, DLC1, SH3GL2, FIGN, ARC, IL17D, HRCT1, CXCL6, KRT6A, AURKA, CD207, STX11, CFB, GPBAR1, SHANK3, TMTC1, PRAM1, GOLM1, MMP3, CLDN1, C8orf88, MARCO, SFRP4, FIBIN, SLC7A11, MATN2, BMP6, GLIPR2, FAM167A, HSPA12B, KIFC1, KCNN4, FRAS1, DYNLT5, LRP4, MUC20, EPB41L2, GIMAP6, STYK1, CST4, CRLF1, ST14, MYRFL, CBFA2T3, TMEM204, CFAP91, SPMIP6, CD160, PCOLCE2, ZBTB16, LRRC36, GOLT1A, WDR86, CXCL3, FGF11, CHN1, COLGALT2, KCNJ8, ORC6, KIF14, PTGDR, TXNDC17, GNG11, WNT2B, PROM2, RPL39L, ID1, FSTL4, EPHA10, PLAAT1, GJA4, C1orf53, LCN2, MSRB3, SUGCT, HSPB2, GJB1, SPRYD7, COL24A1, ANO3, TPX2, F12, DOK6, KNL1, BZW2, TSPAN7, NEGR1, CDC6, AGPAT4, MEOX1, ADAM23, CTNNAL1, CCDC141, EFHB, GREM1, IVL, ACACB, IL3RA, SLIT3, EFNA4, ADAMTS16, FOXA1, UGT2B15, PKNOX2, BCL11A, FGD5, TCN1, CETP, PDE3B, DOK5, SFXN1, GPER1, ALDH18A1, DIO2, P4HA3, RGS13, NUF2, SAXO2, XDH, CDH5, CEACAM7, DMRTA2, EGFL7, FILIP1, MAFF, LIMD1, SLCO4A1, MINAR1, CILP2, LRRC32, CCDC24, H2BC9, PHKA1, CHGB, TOP2A, AIF1L, ADGRE1, GNLY, KRT8, OLFML2A, PDK4, FEN1, PLPP5, FUT9, ALDH1A1, LGI4, CNN1, SLC35F2, MMRN2, CD180, S100A3, SLC46A2, IDH2, COL5A1, FOSB, GCNT3, ENC1, PCP4, SORBS1, KIF23, TSPAN6, GRTP1, ABCG2, ANGPT2, DEPDC1, INMT, LRRC18, KISS1R, MYH2, ELAPOR1, LYVE1, RASL10A, CNTNAP3, PLAU, NRARP, LGALSL, ILDR1, C5AR1, SACK1F, COX7A1, HABP2, SYNGR3, FZD4, SCUBE3, CDC25A, MTCL2, LIMD2, EMP2, ATAD2, TMPRSS13, ADCYAP1, GPR146, FLNC, MFAP3L, ANLN, NR4A2, KL, KRTCAP3, SRPX2, BMPER, FHL2, ADCY4, TFAP2A, PLCB4, KCNK12, GADD45B, TMEM238, SRPX, ZIC2, BMAL2, TMIE, PLLP, LY6E, KREMEN2, SCN7A, CD19, CPNE4, KCNK1, AFF2, C11orf86, UBE2T, PROM1, TIMP3, ZNF331, STC1, RASGEF1A, SLC5A9, PKIG, SRL, IGFBPL1, KIF20A, PABPC5, GALE, ABCA4, KCNB1, ACVRL1, CATSPERB, SAMD5, CXCR1, EDNRB, C2CD4A, RGS7, FAM107A, DCHS1, F3, ZDHHC9, SLCO5A1, SLC24A2, TBX4, H2AC8, SVEP1, DNAI2, ADRA1A, TIMP1, CNGA3, CEP15, KCNE1, MGAT3, MASP1, IGSF10, GPX3, GALNT3, P2RX1, EMCN, SPP2, SPRR1B, WWC2, DYNLRB2, ITIH3, OVOL1, H2BC5, FRMD3, ORC1, FCN3, SLC9A7, APOLD1, FANCI, MYRIP, FAP, TRHDE, UGT2B4, SLCO4C1, GGT5, PAPSS2, S100B, CSRNP1, PITX1, LAMA4, BCL2L14, PLAC9, LTBP4, LRRC8E, HIF3A, PRX, RASSF2, GPR162, IYD, CCNB2, PGAP4, NPY1R, MCM2, SPP1, THBS2, PRICKLE2, GPIHBP1, GALNT16, MAMDC2, IL18R1, KIF2C, HMGB3, CKAP2L, NEDD9, GRHL3, ERICH3, CLSTN2, BAIAP2L1, H2BC14, NOS3, XKRX, OCIAD2, TDRD5, GPM6A, ACE2, CFAP52, FCRLA, TIE1, FAM43A, ADAMTS1, SOX7, TLR4, CAV1, HJURP, DENND2A, LAD1, TMOD1, STK31, RSPO2, TSHR, VSNL1, FPR2, GPX8, RGS2, CXCR5, CLC, NPR1, SGCA, KLF9, ROS1, GJC1, B3GALNT1, FAM110D, ADCY8, SLC2A5, MEIS1, BCHE, PPARGC1B, SIX2, ADAMTS9, CBLN4, NEXN, ADPRH, INAVA, RHBDL1, TNFSF11, RADX, FGF12, CA2, RHOV, PECAM1, ZWINT, LCT, CFAP299, SEMA3D, EZH2, ABCA12, H2AC17, PLEKHS1, NKG7, BMX, SNAP25, DST, SMAD9, PDIA4, KIF18B, TM4SF18, CLDN3, RALGPS2, RETREG1, RBM24, SCN1A, LYPD3, KLRD1, GINS2, SEMA3F, KLHDC8A, ANGPTL1, CXCL12, GABARAPL1, SEMA3G, ZNF423, NETO1, SH2D3C, GFRA2, OLFML1, SLC39A4, TPPP, PAX9, CXCL14, ABCA6, H2BC6, CCL19, MS4A1, ECT2, DDIT4L, VWA3A, ARHGEF26, GDF10, MKI67, PDLIM2, SLC60A1, PCDH12, MARVELD3, GPR160, S100A2, KDELR3, DIPK2B, USHBP1, RCCD1, SYCE3, REEP1, CDC20, PCSK9, EFCC1, PRSS12, SOSTDC1, SYNM, RDM1, COL10A1, CPA3, CNKSR2, SKA3, DTX2, BDNF, HGD, MUC16, CRYAB, NELL1, PDE6A, ARG1, SMIM22, VEPH1, BLNK, LSAMP, KCNQ2, ENPP2, DNAH14, TMC4, PLEKHG4B, CFAP161, VWF, CD36, GRIA1, LMO2, SEMA4B, KIF4A, DPP6, ANKRD29, SNTN, CNTN6, CASQ2, HMMR, TUBB1, CXCL5, TDRKH, SOBP, CAB39L, KCNQ5, GUCY1A2, MYL9, KRT16, PCLAF, GJA5, SIX4, AHNAK, RBPMS2, KLRF1, CYP2J2, GPT2, FCN1, CXCL2, IL33, LAMA3, DAPK2, COLEC10, NGEF, PTPRB, SLC44A5, ADD2, LVRN, PGM5, ABCA8, UGT8, NTRK2, NME1, BTBD18, ENTREP2, SEZ6L2, RASIP1, HCAR3, TMEM177, FGF18, LRRTM2, ARL14, MYOCD, OIP5, AOC3, CCNE1, TRIM71, CLIC5, STARD13, CEP55, GJB6, AFAP1, ETV4, EBF2, MRGPRF, NRXN1, PKIB, TNNC1, GSTA3, RXFP1, TP63, DNAH12, WFDC1, TEKT3, ANKRD1, GPD1, LGI3, ADAMDEC1, PZP, DUOX1, COL6A5, SULT1C4, EYA4, CDH3, CCDC178, KCNK17, LAMP5, FIGLA, TPBG, PPEF1, HOXA3, PGC, HEY1, CEACAM5, PTTG1, UHRF1, HSPB8, TRIM31, STX1A, DBNDD1, FXYD1, TFAP2C, CHRM1, MMP1, ACP6, C8B, NOSTRIN, CFAP251, CHRDL1, ABLIM1, CDKL5, RBMS2, CYP4B1, CAMK2N1, LRG1, HSPB3, CFAP43, NRN1, SGPL1, MRC1, PDE5A, NEK2, MYOC, MNX1, GFPT1, AIM2, ABI3BP, ARHGAP44, NCKAP5, RGCC, GRIK2, CCN5, NDC80, MXRA5, ASF1B, CDKN2B, NDRG2, GINS1, RHD, STARD8, TIFAB, DPT, ASPA, TSPAN18, HHIP, TNNI2, PTPRD, RANBP3L, CELSR3, AFF3, CEP126, KRT81, NEK6, IGF2BP3, B3GNT3, C7, GNGT1, SIGLEC11, KCNAB1, MYRF, ELMO3, APOL3, ARHGAP28, CDKN3, CRTAC1, PREX2, ITLN1, SALL4, SLC12A8, RRM2, CLDN11, CENPE, KANK2, PLEK2, KIT, SHC3, SPIB, FNDC1, DNAH17, NR4A3, RADIL, WFDC3, CLTRN, SUSD4, TENM2, LGSN, ADGRG6, SEMA6D, PALD1, SERPINB2, CLIC3, BCL6B, CCDC69, MYEOV, FST, DNASE1L3, DAP, ERCC6L, PABPC1L, TAFA2, ARSL, CPB2, CACNA2D2, NFASC, CYP7B1, LIMS2, NDRG4, ZNF385B, STEAP3, DES, IGFL2, IQGAP3, UNC5CL, PLPP3, PLPP4, CA4, ONECUT2, MCEMP1, SSR4, TBX3, S100P, ADAM12, FOXE1, APELA, OTUD7A, HLF, TRPC4, ADIRF, ID3, EFR3B, CST1, BUB1B, IGFBP6, TBXA2R, TRPC3, MCRIP2, MCOLN3, ITM2A, GLB1L2, SYT2, VMP1, THSD7A, SPAG5, RAB38, NR5A2, TRPC6, CASP12, ERO1A, CDT1, GPR19, CYYR1, CYP26A1, CLEC4E, PCSK2, RSPH4A, SLC2A3, CLEC12A, CD52, PEG3, ZPLD1, PID1, FBXO16, GFUS, GFRA3, DNAH2, NRK, COL11A1, ADAMTS8, GPR37, OLR1, RTKN2, HINT3, STARD9, DUOXA1, SCG5, FABP5, DCDC2, GAD1, PLEKHH2, KLHL41, CST2, SEL1L2, BNIP2, MS4A7, ARHGEF16, SLC16A7, CDC42EP2, HBD, RUNDC3B, CNIH3, HEYL, EN2, ADGRL2, TRAF4, CRYM, CD93, ADAM28, DSP, SULT1C2, MESP1, PPARGC1A, SOCS2, FDCSP, YBX2, SPC25, TTN, FFAR4, SIX1, FGFR4, PLCE1, SLC10A4, RBM20, CRACDL, BRIP1, HOOK1, DTHD1, AOC1, DGKH, PAICS, VSTM2L, RELN, ARHGAP6, CCN4, RNF112, KRT14, MB, SLC39A8, ITGA8, FOXA3, PKDCC, CYP4F12, IL18RAP, POU3F2, ANGPTL7, ADARB1, LGI2, RAMP3, LONRF1, GABRB2, GATA6, TUBB6, ACKR4, AP1G2, FMO2, TDO2, FBXO17, YPEL4, MYBPC2, PAFAH1B3, PON3, DEPTOR, CASKIN2, MMP11, GHR, ZNF280B, CYP27B1, SLC35F3, ART4, TMPRSS4, CCN6, CRACD, JPT2, GIMAP1, VIP, ARG2, SIGLEC16, ARK2C, P2RY14, SLC6A4, MAPK13, INSC, S100A8, GPR20, FZD10, SPINK13, TMPRSS11E, GRHL2, KCTD15, SELE, SLC6A13, SEMA6A, SLC27A6, CAV3, TMEM100, MFNG, WNT11, RYR3, ABCC3, MT1X, FEZ1, IL36G, CSF3, FERMT1, FLACC1, EOGT, DPEP2, TAMALIN, BUB1, TTC9, AOX1, KRT222, PCDH9, CCDC85A, CES1, TMEM45B, CLEC12B, TYMS, KCNA5, ARHGEF4, EMB, FGF10, LEMD1, LYPD1, CDCA8, TMCC3, GGCT, CNRIP1, CLDN2, ASPM, ERG, LRRTM4, CD5L, PSAT1, PLD5, PGR, UBE2C, NKX3-2, NECTIN4, CHST6, NEBL, PYCR3, CCK, KLF13, CDCA3, COL9A3, ANKRD22, WFDC2, PPP1R14A, GPX2, PRSS35, NR2E1, MDK, PYCR1, PPP1R14D, BLACAT1, HYAL2, NLRC4, KLB, CDH13, AKAP12, TMEM132C, ACSS3, FOXO6, ROBO4, GINS4, BEAN1, KIF26B, CDCA2, NAALAD2, RGS17, NTN4, ECE2, ATP1A2, ADGRB3, ANKDD1A, EML1, SLFN13, GLB1L3, LRRN3, TRIP13, NES, PODXL, MYCT1, SULF1, TENT5B, TMT1B, TNS2, PAX5, PTPRH, MYH11, KRTAP4-1, ARHGEF19, AADAC, PLPP2, MCAM, NPNT, ADAM8, NR4A1, TNFRSF10D, RERGL, ENTPD7, CMKLR1, STK32A, SLC67A1, RPGR, CFP, CLDN18, ACKR1, F10, RAMP2, RHOJ, ARHGEF10, GJB2, LDB3, FAT3, POLQ, PLA2G7, PLAC1, SLC1A7, AKAP14, SLC52A3, RNF43, KCNQ3, RHBDL2, TIGIT, KLK7, TIPE3, SCGB1A1, CCM2L, GPR17, CDCA5, LSR, FUT3, CYP7A1, CLDN4, LILRA1, PMAIP1, CLRN3, CFAP210, GIMAP7, TLCD1, ANXA3, MOGAT1, CCBE1, POU2AF1, PKHD1, DACH1, ITGA1, BPIFA1, HIGD1B, PUSL1, FGFBP2, BIK, EDN2, BEX1, GNAT2, TAC1, BAAT, VSIG1, TMEM178A, HKDC1, TEX14, PC, PON1, AGMAT, HAS1, COL4A3, SCARA5, TENM1, SLC44A4, SLIT2, BAALC, AGER, ECM2, LMCD1, VIPR1, NUP62CL, SERPINB5, MAD2L1, EGF, MT1H, COL13A1, BCO1, GYPE, SHOC1, MFAP4, FOXF2, FGL1, RASSF9, SYT12, FMO5, TGM1, SCN3A, HILPDA, PAK6, ENPP3, PPP4R4, PDE2A, AGTR2, DSG2, SPIDR, SLCO2A1, RECK, BICDL1, ITPRIP, RSPO1, RETN, ADGRE3, MMP12, SPINK1, NFIA, MICU3, TTK, CYP4F3, MAP7D2, NCAPH, DLL1, PDE1C, GFRA1, LIMCH1, NEK5, PEBP4, FRMD5, TMEM92, PDZK1IP1, FGR, FRY, CP, TACR1, CCR8, NRIP3, SASH1, SMPX, STEAP1, COXFA4L3, CRISPLD2, DNAH9, SLC28A3, ABCA3, EDN3, FAR2, INPP5A, TRIM59, PLCXD3, CXCL13, BMP5, S100A4, CLEC4M, TMEM139, FHL1, NQO1, RNF182, TRPM8, ZYG11A, IL6, SRD5A3, SYDE2, GCAT, MELTF, LRRC15, LRCH2, NOTCH4, FA2H, C1QTNF2, TTC28, DENND3, SACK1B, RCC1, PLA2G1B, SMTNL2, TNFRSF21, HBEGF, TMED3, GRHL1, ARHGEF15, RAB25, HS6ST2, CLEC14A, SLC52A1, HLA-DQB2, ERBB4, LDLR, LDB2, GPRIN2, FAM124B, FAM13C, CAV2, DHRS13, CABCOCO1, MIF, KCNK5, HTR3A, PTPRM, NHS, KCNMB4, PMCH, SPDEF, PITX2, DPEP1, MYOT, LPL, TRIM63, SERPINB4, C5orf46, SOX18, TAL1, ALG1, ANO2, PRDM5, COL22A1, NRG3, ROPN1L, MAP2, FCGR3B, WDR17, CDC25C, EFNA2, NTNG1, ENG, STMN2, TMEM54, C1GALT1, TCEAL2, AQP9, LAMP3, ST6GALNAC1, P2RY1, FREM3, KLF4, SPAAR, KANK3, GLS2, TRPM6, SELP, IL37, E2F8, RAB26, IQCN, LTB, POU2F3, ADGRL3, MUC5B, SULT4A1, HES6, GPR4, XG, GPM6B, KIF17, PCSK1N, SPOCK2, ADAMTS15, OTOGL, EEF1A2, CENPK, PDE8B, FAM111B, GPR82, NUDT4, TMEM63C, MKX, TFAP2D, SNRK, TEX9, SFTPC, MMP15, XPR1, STXBP6, GPR84, GIMAP8, CNR1, HMGA1, SGCG, EPYC, VSIG4, SBSPON, AMER2, ODAM, PTN, RAPGEF3, WNT7B, ABHD6, ANKS1A, RFLNB, PRIMA1, REEP6, HMGA2, LILRA2, GOLGA7B, ADAM33, ALDH3B2, CCNO, AQP1, VTCN1, JCAD, MYO3B, HECW2, HGF, LMOD1, KIAA0408, FAM162B, SLCO1B3, PRPH, NT5E, IRAK3, BTNL9, GPA33, SBK1, EPHB2, SSTR1, ADRB1, SGCE, ADGRG4, CCN3, GLDN, IL22RA2, SYNE4, CCR4, MT1G, GRK5, CR2, GKN2, ADM5, PCDH17, CHAF1B, GZMB, SH2D1B, SLC1A1, SCN3B, PDZRN4, E2F7, PF4, KRT19, AZGP1, FPR1, SPC24, MMP13, MANEAL, KCNT2, EGLN3, ACKR3, MCC, KRT80, RAD51AP1, KLK10, BMP8A, MSMB, KIF15, EPS8L1, DEPDC1B, C14orf132, SOX11, ASTN1, NMU, ERICH5, CDH6, GYG2, CYP27C1, LRRK2, NUSAP1, MSR1, MEP1A, TBX5, BCL2L15, GPC3, ATOH8, TRAIP, MACC1, RMI2, SACK1A, CDC45, MELK, HORMAD1, PRR36, CHI3L1, SFRP1, ARRB1, CNFN, EDN1, C11orf97, CREM, FGF14, PTGES, EXO1, TCEAL7, SOX5, FAAH2, MMP9, LHFPL6, HEG1, DMRT2, HACD1, ADH1B, CD34, COMP, RASL12, SCAI, MSX1, PHLDB2, CCDC169, TMEM88, ACTG2, CCL22, ALKAL2, HOXA5, TCF21, CALCRL, NTRK3, KCNJ16, EPHX3, SLC25A10, TNFRSF17, PALMD, RORB, PHLDA2, ST6GALNAC5, EHD2, TOP6BL, ANOS1, CORO2B, C1QTNF7, CABYR, BIRC5, P2RY6, P3H2, FYB2, ESPL1, TUB, FABP4, IL5RA, TRIM58, SYNPO2L, SEMA5A, FOXM1, GYPC, MT1HL1, EPAS1, FAM171A1, GFOD1, GSDMB, LIN7A, MFSD6L, ADRB2, CYP24A1, ITPKA, PGAP1, PRSS16, FXYD6, GPR87, PDZD2, PKHD1L1, PRTG, HHLA2, SFN, SFTPD, ESAM, RASGRF1, PTGFR, RUNX1T1, ADAMTSL3, KLF15, LRRC31, SHROOM4, ECSCR, ADGRG3, PPP1R16B, THBD, FRMD4A, FOXF1, RAPGEF4, GSTM5, CIMAP1C, LGR4, MAL, VPREB3, CASKIN1, DAGLA, AGTR1, ARAP3, CFD, PHEX, SCEL, HOATZ, IGSF9, FGFR2, SPTBN1, JAM2, EFEMP1, TMEM108, TGFBR3, EPB41L5, CTHRC1, CCDC102B, H2BC11, IL4I1, ENDOU, TTC29, SMPDL3B, GAS1, SH3BP5, DLGAP5, PTCH1, AGBL1, SCN4B, CTSW, NXF3, CELF5, DLX5, MAP3K8, DNASE2B, TMEM144, FHL5, FCGBP, FBLN1, AFAP1L1, CD24, KIF11, FAXC, PPARG, SPARCL1, TBX2, TFF1, PGLYRP1, ABCB1, SPTB, TOX3, CRABP2, S1PR1, MVB12B, ZNF750, ADGB, ST6GALNAC3, CA10, C1orf87, NECAB1, CSPG4, GDF15, FUT1, ZEB2, AP1M2, AQP4, HBB, PEAR1, F2RL1, GATA2, MND1, ACOT11, DYDC1, CENPU, DBH, KRT4, CA3, PPP1R14B, TENM4, CAMP, DGKE, RBP7, H1-3, SNCA, TINCR, MCHR1, HMGCLL1, GZMH, CLEC1A, NEIL3, ID4, CENPF, DERL3, MT1M, HOXA4, FABP7, ADGRF1, NICOL1, SCNN1G, SLC2A1, RSPO3, CDH19, MAOB, ACMSD, TMEM74B, SRD5A1, DNAJC12, KLHDC7A, FLI1, CACNB2, TM4SF4, SMIM31, CELA2B, OSMR, CDKN1C, COL4A6, SNCG, KRT15, CCNB1, HLA-DOB, S1PR5, PIP5K1B, CDO1, MT1E, CD300LG, BMP2, FUT8, NPR3, HYAL1, HOXD1, ACADL, IL33R, OSR1, CXCR2, PRG4, DNAJB4, COL17A1, AKR1B10, STON1, CGNL1, CD1A, CYP3A7-CYP3A51P, TEDC2, KIAA0040, ZG16B, NOX4, ATP10B, RAD54L, VGLL3, ABLIM3, ELAPOR2, AGR2, PCP4L1, PTGIS, NHSL1, SLC51B, TOX2, TMEM232, MTA3, SHCBP1, DPP10, PROK2, CAVIN1, ZNF837, COL6A6, KLF2, IBSP, OGN, MMRN1, STIL, ROBO2, RASAL1, GIPC2, DCC, EPN3, ADTRP, KCNK3, HK3, C6, KLHL4, SLC24A4, SLC11A1, ABCA9, PRKCE, WASF3, TTC22, ACE, DPY19L2, CBX8, SLC5A7, CCIN, ECRG4, LY6D, CDHR3, MAST1
Column: Table_1.XLSX-DEGs_and_common_DEGs-Unnamed_1
Caption: the TCGA_LUAD group, and 283 DEGs common to all four groups (Figures 2A–E and **Supplementary Table 1**)  Differentially expressed genes (DEGs) and immune-related genes (IRGs) in our analysis  Click here for additional data file

Genes (2258): TEX30, CFAP69, SPOCK2, FBN1, OIP5, TRIB3, SLC15A3, DEPP1, DDX60, LSM3, ADAMTSL3, ZBED2, HOXA11, NXF3, WDR41, BMP3, EPN3, GAMT, C9orf40, TNFAIP2, APOH, FPR3, ZNF710, SV2A, GAD1, SLC18A2, COPS3, HK3, TGM2, CWH43, RGS20, SDC1, KCNS3, KLF13, BCAM, MAGEC2, NCLN, NR0B2, CDC45, TBXAS1, CENPQ, SYT17, ELN, GREB1, GRB14, PLK4, GNS, ADGRL4, GNLY, NARS2, POU2F3, DNAJC2, KIF18B, TES, MYO5A, LEF1, SMOX, HAMP, FAM107A, CSN1S1, COL4A4, RGS16, PPIF, RFWD3, C4BPB, TBX3, SFN, CXCR3, SLIT2, ETFA, SAE1, TMEM9B, FST, ACTL8, COL11A1, NUDT1, COL9A3, RSAD2, CSTA, KARS1, SLC12A8, SLC27A5, PRIM1, S1PR1, ALDH1A2, LRIF1, TFEC, FMO2, AK6, RAE1, ZNF107, COL4A3, DCP2, PKMYT1, HHLA2, SLC7A7, MYBL1, ACP5, PRSS16, L1CAM, DAPK1, ANOS1, HMGN1, CLEC7A, PPP1R14D, KCNG1, TACSTD2, ARHGAP22, FCGBP, MXRA5, MECOM, VRTN, SEMA3D, CPB2, CDKAL1, DOK4, NKX2-1, SPINT1, NLE1, RGCC, MAP2K5, VNN2, CD14, CBLL1, TRIM38, ASGR2, CDCA8, PRKCH, LY96, PRR3, APOBEC3B, GPR171, TIMP3, DSC2, PTGFR, AOPEP, PAICS, LMOD1, SERPINC1, LPP, COL1A1, PLXNB2, ERCC6L, LRP8, NTM, CT55, RPS6KB1, LAPTM5, SH2D1B, TUBB1, SDS, VDR, SEL1L3, TENM4, FOXL2, GDF5, HLA-DRA, IFIT2, REXO5, CRISPLD2, TLR5, MTUS1, CD160, BCCIP, PDE2A, PSPH, CILP, MAOA, HSPA4L, CCT2, COX5A, ADORA3, AEBP1, CIITA, CDK5, COL5A2, SSRP1, CCT4, GMDS, TACC3, NCAPG, MSLN, ASAH1, SCN7A, PFKFB4, DCN, ADARB1, PHF11, FUT2, PVALB, POGLUT2, PLP1, PSMA2, LRP4, APLNR, CLDN6, ADAM8, LIN28A, ADCY1, SLC30A10, MIA, CYB5B, ECM2, PRR7, CXCL1, ESPL1, SLC39A6, CASP1, CDH3, RPA1, MRC1, TMEM255A, RGS2, BAZ2B, ARHGAP6, KCND2, CXCR2, MBP, CORO2B, FAM216A, ERO1B, ABCA3, STK32B, MMP19, HEY1, APOL3, CD34, OSTM1, GNL3L, TRIM8, FFAR2, EPHX2, NPR1, UGT2B28, MGAT1, BANK1, POLD1, TRIM9, LILRB3, EXO1, DNAJC6, YBX1, FRZB, RORB, H2BC11, CYP1A1, IL1R2, RSL1D1, GUCY1A1, PSMB8, TMEM176A, CALCR, LUM, RASA3, LZTS3, NCS1, CRTAC1, TFRC, SOX2, CST2, NELL1, HMGCR, NRAS, CRYAB, SDC4, CCL13, GSAP, LTB, SLC45A2, NQO1, DSN1, LILRB1, AFP, SLCO2A1, HLA-DMA, FSD1, MUC1, CD3G, DHRS9, BDKRB2, IDO1, IFITM2, ALDH1A3, ACOT7, ADAP2, ARL14, FGL1, GRAMD2B, SOAT2, GATA1, NKX3-2, C1RL, TEK, PROC, VIL1, OLFML2B, TNFRSF11B, NPAS1, SLC16A6, HDGFL3, ACAT2, LIN7A, KLF6, COL5A1, CD52, TCIM, RAN, KCNMA1, NYNRIN, TF, MAGEA1, CHERP, PBXIP1, G6PC1, CYP2B6, ALAS2, CD72, WNT7B, SPINT2, SKAP1, TREM2, APOBEC3F, SNCAIP, NANOG, CCT6A, EEF1E1, RAG1, HPR, NLRP3, INSR, SCD, POLD2, CYP2J2, DSE, LAMB3, MAD2L1, ASTN2, LAMA3, CSRP2, HEMK2, CCL2, PPFIBP2, CD36, RORC, TAGLN, FIRRM, HLF, PCOLCE2, B3GALT2, MMP10, LGR4, HLA-DQB2, EPAS1, OLR1, QPCT, GPM6B, PRKDC, GADD45G, AUTS2, PAK6, ALPK3, PPP1R1A, APPBP2, PCK1, NEIL3, CPOX, MZB1, RRAD, N4BP2L2, PLSCR4, CXCL11, PRKCZ, NDP, OCA2, C7, ZWINT, DBF4, KRT14, CD1D, TPSB2, EFEMP1, HOPX, MYCN, HSD11B1, MS4A1, RNFT1, PSMC3, NDC80, TP53I3, TNFRSF4, FGR, ANKH, ZFP69B, MITF, MAT1A, OCLN, CST7, SOCS2, TRIM37, CCL4, ACKR1, DNALI1, STAB1, C1QA, ABCE1, GFI1B, ARSD, PON3, HOXC10, TMPO, TMEM158, EFCAB14, MAP9, YJU2, PSRC1, WDR12, ALOX5AP, NPY1R, SCG2, EIF4EBP1, ITGBL1, CRISP3, ABCA6, LRRC31, DOCK4, DNM3, STMN3, ELMO3, RPH3AL, HLA-DMB, PRKD3, RAD54L, MELK, TFCP2L1, GDF3, CTSW, PIK3IP1, COL7A1, SACS, FXR1, S100A11, EZR, DUSP1, COL1A2, SERPINA10, HMGCS1, FCER1G, EDNRB, TYRP1, APOC3, SLPI, HSPA6, CA14, GADD45B, CCL22, HSD17B1, C2orf72, CHIT1, SLCO4A1, ENTPD3, TBC1D19, SSBP2, PLN, KIF4A, CDKN2C, ANKRD36B, ZNF675, SYCP2, SERPINA7, RHD, RFC5, PTGIS, EFNA1, DENND2D, IRX4, SLC2A3, NIP7, CXCL10, PRTN3, PADI2, CCNA2, EPHX1, CDT1, ZFP2, LGSN, CCNB1, CD28, TMEM209, CCNE2, MARCO, GLMN, ITM2A, RSL24D1, SNRPA1, GPR19, UCHL5, KMO, ATP8A1, HYAL1, PLPPR3, NCAPD2, BRCA2, RBP4, ATP5PO, CRABP1, SHISAL1, PARPBP, PRR5L, STMN1, MYBL2, KRT4, BUB1B, ARID3B, SLC39A14, TIMP4, EXOG, DPP4, IRF9, SGCG, FAP, GPC4, BCHE, BPIFA1, GAD2, RAD51, PDE4DIP, TTK, EFNA3, STOML2, GRAP2, ECI2, NUDT6, PSMC3IP, CRYM, CD48, SNRPD1, DLD, CENPF, SIGLEC1, SLIT1, NUP205, SIGLEC8, FUT1, TM4SF4, IFI44L, KLRC3, CCNG1, CGA, PRRX2, WIF1, CD53, IL6, GATA3, AHSG, RPA3, PRR36, CENPA, SAT1, USP1, ACTA1, SAMHD1, CYC1, ACYP1, SERPINA5, BUB3, CLDN7, NOX4, DEK, ASGR1, ARHGAP19, FANCI, MPPED2, HP1BP3, ELANE, RUVBL1, MNDA, MYL9, LOX, ASF1A, NKG7, NLGN4X, KHK, LILRB4, SCNN1B, AOC1, MRPS30, COL4A5, TACC2, FAR2, CTSB, VSTM4, AOC3, HLA-DQA1, SCARB1, AADAC, SLC49A3, XRCC3, ST6GALNAC2, CKS1B, GFRA1, FAM120C, TFPI2, ARRB1, SPC25, HGSNAT, TROAP, GZMK, HS3ST2, WFDC2, TMEM204, ADRA2C, APOD, NUP37, SEPHS1, ACVRL1, CXCL5, CBLB, SMCO4, ADA2, MBL2, C1S, KEL, TNC, DES, STEAP4, CDS1, TNS1, SLC25A21, THOP1, DLEC1, CMC2, IGF2BP3, RPAP3, NME5, MLANA, CLDN3, CLEC10A, TOP3B, CD79A, FMO1, PTGDS, TMEM121, SIPA1, MCM3, PFAS, NRTN, ADH1C, KCNK1, RADX, FGF1, USP53, BMP5, CCL23, APOA2, HOXC13, DEPDC1, TMC5, SPARCL1, MS4A3, DEF8, NDUFAB1, HIRA, CYTL1, BNIP3, INHBA, RAB11FIP1, TTR, NMU, HLA-DPA1, ETV4, TIE1, EPHB6, MFSD12, UNG, PBK, KIF20A, ITGA1, FNDC3B, MVD, MERTK, PTPRE, RNFT2, RIN2, RANBP1, GSDMB, RHOH, NAE1, DOK2, TRIB1, CENPM, PKP2, PDGFD, ASNS, BTG2, OVOL2, SYK, DNAI1, ACE, SFTPD, FAM13A, DDX31, ZIC3, MAF, NOL8, PRELP, UBE2O, PPARG, TUSC3, AGR2, BCL6, RFXAP, MKI67, MMRN2, PPP1R16B, BYSL, FBXL5, PPM1E, CAPG, TAL1, PHLDA1, HLA-G, OAS1, GINS3, EXOSC8, ABAT, CHIA, UTP11, FOS, ABCG2, NKX2-2, VARS1, CCR9, GLDC, NRN1, MT1M, PHGDH, COL4A2, CTSK, GBP2, PTPN6, LMCD1, GATM, IFIT3, PHB1, CKS2, KIF5C, CCR5, ADGRF5, SELE, ADAMDEC1, MUC13, SLFN12, NES, EIF1AY, GINS2, MMP13, ADH6, C1R, STAT6, EXPH5, PDCD2, ABCA4, KIF11, CBLC, S100A14, ITGB7, MN1, TSPAN8, RAP1GAP, DDX25, VSIG4, HABP2, LY86, ME3, RNASEH2A, ATP1A3, BTN3A3, CCL18, S100P, NDNF, RXFP1, LY75, BIRC5, CITED1, TUBD1, CACNA2D2, GREM1, IGF1, SLC15A2, CD244, IL18, ANGPT1, PIN1, GGTLC1, CDC6, POLE3, TYRO3, KLHL24, HPRT1, NAP1L1, CD46, RTP4, SIRPG, APLP1, TSPAN13, BDNF, KCNQ1, DICER1, MRPL4, SOX17, LCN2, NUDT2, CAPN2, WBP11, DUOX1, LTF, PDZK1, LYRM4, MAN2B1, DKK2, CX3CL1, CRP, BRDT, ECT2, KIF20B, FOXA2, BMX, GEM, PMEPA1, WDR18, FSCN1, IL1B, SERPINB2, H2BC17, FXN, KDM4D, THOC7, POU5F1B, MMP7, BSPRY, AHCYL2, HSD17B14, FOXH1, RELN, HLTF, HJURP, FBXO5, TRHDE, BTC, UBE2S, FKBP10, ZBTB20, ZNF257, NMNAT2, ZWILCH, L1TD1, TNFAIP6, APOM, COCH, C3AR1, APOF, PRSS50, NPR3, SLC22A3, PNPLA3, RELB, F11R, PRMT7, TYMP, SSX1, DNA2, STAP1, FDXR, PPP1R9A, FOSB, S100B, PIEZO1, BRIP1, PRC1, RAB25, HSPG2, PIP, FCGR3B, ATP1B1, WNT4, TGFB3, EZH2, GFPT1, HCN2, ADAM28, RPRM, MAL, CXCL6, EDN1, PRSS2, EML1, SERPINA3, NR1H4, VASH2, MYB, FANCA, HHEX, LRRC32, TMEM156, RHAG, ZSCAN31, APOL6, FCGRT, MANSC1, PSAP, CTNNAL1, THBD, TMEM127, CADPS2, ST3GAL2, SNCA, SF3B3, ODF2, MAPK13, C17orf75, FASN, IGFBP2, GGT5, TTC9, HMGA2, PPM1D, WHRN, GINS1, CLEC5A, DTX4, ELOVL2, PGAP3, P2RX5, KIF18A, FAM149A, CD320, MALL, PLBD1, ALDH2, VWA1, FGFR2, CASP8AP2, SMS, CYBB, PKLR, ZFP36L1, EFCAB11, CPEB1, SCGB1A1, TUBB3, CBFA2T3, TTF2, IL10RA, CYB5A, BAGE, CDH11, CST5, SLC38A10, H2AX, MACROD1, A2M, ACD, PALLD, LYPD1, RAD51C, CHL1, LSM4, PRKCD, IL37, BLMH, WDR76, EPCAM, PYGM, PATJ, DUSP26, PCLAF, SAC3D1, IL18R1, PLXNA2, FMO5, CD79B, SSPN, VEGFC, NEFH, EIF2S2, TBC1D2, IL2RA, NAP1L2, TRPC6, CELSR1, SH3GL3, DUSP6, GUCY1B1, ENPP4, QPRT, PPL, JUP, LIPC, PLCG2, CDC25C, TPP1, IARS1, MATN3, VWA5A, ZBTB16, STAT4, UBXN4, BIRC3, FKBP4, MMP11, LIFR, TSHZ2, SKP2, TCN2, CCDC68, RCN3, NID2, CTPS1, EMID1, C1QBP, SCTR, PAK1IP1, SOX10, CFB, SHMT2, PIR, ORC1, CXCR6, H3C2, PRMT5, HOXA1, CD2, PEG10, OXCT1, USP9Y, PDGFRB, HCK, BCAT1, FGD6, MXRA8, KLRB1, TRPM4, ADH1B, MNX1, THAP9, COL4A6, ULBP2, ST3GAL6, AOAH, GDF15, LIAS, CD84, SLC25A1, SHCBP1, POLR3G, IGF1R, GCNT3, EPS8, PRF1, SMC4, ETV6, CLDN4, SULF1, FBLN5, DDX3Y, LMNB1, GYPA, ORC3, CCT7, ADRA2A, AURKB, ZAP70, ANO1, FXYD2, PLEKHS1, CCNE1, TCF7, ARHGAP11A, CYP39A1, WASL, TRABD, CEACAM6, MS4A6A, LTBP2, ADAM23, MRPL19, FABP1, ZNF529, MRPL35, ANXA9, GALK1, KLF7, KCNA3, CLEC1A, TUBB2A, DDX51, GIMAP4, ATP11A, STK26, TSEN2, CLDN18, IRF6, PLPPR4, TYMS, MAGEB2, YPEL5, HMBS, IFT74, RNASE1, SRPX2, PTX3, SV2B, IL7R, NNMT, SLC27A6, CDH19, MCM2, PLPP2, SQOR, PCDH12, TMPRSS11E, HLA-C, PIPOX, PCSK1, PECR, KRT81, MAP6D1, PLA2G4C, RPS4Y1, SELP, FANCG, IFIH1, TRADD, GPR183, KCNJ8, B3GALT4, XK, MOCOS, ITGA8, LBH, NTS, CTSC, MLLT11, ALDH3A1, PRSS22, CCRL2, EDNRA, NNT, CSF2RB, GPR39, TPSAB1, MRPL39, HAUS6, SLIRP, LOXL1, AHR, SEMA4A, TLR4, HSD17B6, GDF11, MAGEA10, NDC1, ABCB8, CD209, DSCAM, TOX, ACTA2, MCM7, FPR1, SELL, RALGPS1, VWF, GOLM1, SEPTIN4, CENPN, SLC46A3, TPPP, FH, DCSTAMP, DNTT, RBM47, SAGE1, NUP93, PDSS1, NEMP1, LYL1, DZANK1, NOTCH4, PSMB9, ISLR, ADIRF, BCL11B, TRIM58, GRP, F2, HLA-E, PDHA1, MT1HL1, SEMA3E, TREM1, CDH5, PTPRC, CHAF1B, FGB, FOSL1, CRABP2, BUB1, MYH11, SNRPB2, ANGPTL7, RCC1, NUP155, SOX3, OGN, KLHL2, PLCB2, PAMR1, ICOS, IDI1, ALOX5, SERPINB1, PTPRZ1, TDRD12, DNMT3B, KLF2, IL6R, HSPB2, NME1, CSE1L, ORM1, CALCRL, EXOSC2, CDH13, CDK1, PCSK5, P2RY6, PLXNC1, PXMP2, SPDL1, CR2, ENPP1, NUSAP1, FCGR2C, CFH, KLF1, SERPINB5, MMP28, SCN3A, MPHOSPH9, IGSF6, ANKRD1, NCOR2, MARCHF1, SACK1E, NCALD, ATAD2, EVPL, MBNL3, BATF, FGL2, RYR1, H2AC17, KIF2C, DONSON, STYK1, RRM1, PEG3, NCAPH, PAEP, ESR1, GALNT3, NOD2, GTF2F2, ALX1, RETN, NIBAN1, RRP9, RBL1, SYNGR3, SYNPO, IFNGR1, TCFL5, FABP6, DCT, MST1R, RARRES2, MYEF2, FBN2, ZNF532, AURKA, CLGN, IL15RA, ACSL1, FLRT3, SAP30, NR2E1, HMMR, FDFT1, UBAC1, HILPDA, KCND3, SRGN, CX3CR1, GAS2, STAT1, CCNF, TNFSF9, CD8A, NCBP1, TNNT1, ATIC, DKK1, DCBLD2, SUSD5, CEP55, BAG2, GGH, TENM3, HLA-DPB1, HIKESHI, SELENBP1, HTR2B, HAT1, S100A2, PFKFB3, SLAMF1, MACF1, ADGRG6, DTL, PARM1, LAMC2, ARHGAP25, C4BPA, NPL, CA3, TMEM176B, EPS8L2, LOXL2, H3C8, DDAH1, CPA3, CCDC28B, RNF19A, SLC44A4, MYO1F, ITSN2, CYP4B1, EYA1, HIC2, PPIH, PSIP1, RND1, NRP1, ABCG5, VCAN, FLT1, FOXM1, LMNB2, RBBP4, GSTZ1, FUT3, TRIB2, EGFL6, FAM162A, RAMP1, GRAMD1B, KANSL1L, THEMIS2, ENO2, F3, ENO3, FRMD4B, FGF10, IGSF1, COMP, HPSE, SPAG5, ROS1, C1orf54, POLA2, TIMM44, SULT2A1, PCOLCE, SLC34A2, H2AC8, FBP1, ZBP1, H1-2, CDC20, KIF23, EMILIN1, GIPC2, DTYMK, EPHA3, PSAT1, MUC16, SQLE, TCF21, ZNF492, MSX1, INAVA, CTSH, SCPEP1, CXCL14, LYN, NCF2, EPHX3, PGAM1, TMEM97, PMAIP1, IGFBP1, C1QB, SP140, VSNL1, SFTPC, CPS1, SERPINE2, KRT16, NABP1, SERPINE1, ACHE, GBX2, CRTAM, LGALS1, SP110, EHF, ERN2, MMP9, GFRA3, HPGDS, GPR18, CDH12, CTSZ, MBIP, SLAMF8, CD27, NOTCH3, PRMT1, SELENOW, NRXN3, PDK1, SMC3, HSD17B2, MSH6, EIF5A, MLXIPL, NDUFAF4, XCL1, MRPL42, CD4, ACE2, CD70, HPGD, UGT2A3, FCGR2B, BORA, MRPS27, KCNK2, PLCH1, GINS4, ELP1, SLC4A4, BRIX1, TUBB6, ITGB3BP, CELSR2, GZMA, TK1, CTSE, UBE2V2, OLFML1, PLD3, CLPX, ZNF711, KRT23, FAT4, NUDT21, TMEM62, SYNE1, BAX, DHFR, VRK1, F10, LPCAT1, CEP152, RHOBTB2, MGP, FPR2, MAST1, MX1, SERPIND1, TPPP3, RPS6KA2, USP49, ASF1B, DZIP1, FHL1, UNC93A, IL33, VDAC1, CDK2, CCL11, GJB3, FOXF2, TLR1, MMP3, KIFC1, TSPAN7, KRT7, ZNF574, EMP3, TWNK, CNGA3, LAD1, ELF3, SMPDL3B, PLEK, EGFR, KLHL7, LAMP3, CLU, CFDP1, NT5M, MAGEA11, SMPDL3A, LILRA4, BRCA1, SPIB, CMAS, EEF1A2, CKAP2, YEATS4, CLDN8, S100A1, CD1B, SERBP1, CST6, WNT2, KHSRP, KIAA0040, SERPINA6, RASL12, KCNK15, LAT2, CENPE, ELAC2, NDUFAF7, PPBP, SCG3, CAV2, PLCB4, TIPIN, MTHFD1, ITGAX, HLA-DQB1, GPR25, AAAS, COL4A1, CH25H, ID3, DHPS, COL8A2, P3H3, SCEL, NR4A2, STIL, COL6A3, TRIM22, KCNJ2, ITGB2, CCDC102B, TCN1, CLPB, ALOX15B, GJA5, SNCG, SRPX, CSF3R, LY9, SURF2, SULT1C2, B3GNT3, SFRP1, NT5E, ANKRD6, MICAL3, PDP1, FCN1, LAS1L, ARSA, LSR, GCSH, RRM2, P2RX4, RECQL4, EBP, CA9, DYSF, KL, IL7, FOXC2, PLCXD1, ENPEP, TWSG1, PPP1R3C, HS3ST1, ITIH3, GIMAP6, IGK, ADGRE1, SPI1, SLC6A8, PCNA, LILRB5, PLA2G7, XPOT, UBE2M, BCAS3, FOLR2, GMPS, CDC50B, DLL3, TBC1D8B, PLAAT4, CDKN3, ICAM1, SMC2, HAPSTR1, ID1, S100A9, ANGPTL2, GHR, DPYSL3, DACH1, VAMP8, MAP3K13, ANGPT2, TMPRSS4, UBE2C, ADAMTS1, DMBT1, TCIRG1, OMD, IGFBP3, TSPAN15, SSBP1, CDCA3, KIT, TFAP2A, CACYBP, TSPAN1, METTL5, PTGIR, GNL2, KIF14, IL1R1, PRSS23, HACD1, TEAD4, KIF26B, KCNJ15, DUSP9, NUP188, PECAM1, RIF1, KLHL21, HCAR3, UNC13B, SPOCK1, HPD, GMNN, DSCC1, CCL8, TMEM38B, NT5DC2, CBS, THSD7A, MMD, IRF7, MYC, MAPK12, LAX1, MAD1L1, SATB2, TRAIP, PTPRN2, MVP, EGR2, LSM5, IL3RA, OTULINL, STEAP1B, HMGA1, MAGI2, VCAM1, NGF, HOXA10, ABCC2, FHL5, OAS2, RTN1, DOCK9, CXCL9, CXCL13, IFI27, CDH2, HGFAC, PSMG1, ADM, LIMCH1, ADAM19, CATSPERB, RGS13, HLA-F, MXD3, CTSS, COX7A1, GRIP2, WDHD1, CUEDC1, ITGA4, CYTIP, TEDC2, TOE1, FGF2, SLC6A15, MUC5B, USP10, CNR1, AQP3, MCM10, GPC3, COLEC10, ECHDC2, RHOB, TFF1, CD37, APP, LAG3, LHFPL6, MAPT, ISYNA1, SLC31A2, RAC3, ARID3A, PGC, PRSS8, GATA4, BCAS2, TMPRSS2, PLXDC1, PKM, CHAF1A, CCND2, KIF21B, POSTN, MAGEC1, LST1, BMP6, TRIP13, FGF14, HBE1, PGGHG, P2RY14, SNRPB, NASP, SNRPA, SERPING1, ADISSP, CSPG4, CTSO, NAA80, SHOX2, DPPA4, PTTG1, PARP12, FBLN1, PODXL, AGER, PITX1, PRDX2, MPZL2, DNM1L, HSPE1, GPRC5A, BCOR, TLR3, P3H2, PRMT3, FOXJ1, DRAM1, NFKBIA, STAR, NFE2, DDB2, RHOBTB3, SLC2A2, TOP2A, BIN2, ESRP1, FRY, PLVAP, IL15, WNT5A, TUBB2B, PARP8, NUP62CL, PLEKHF1, CTSD, SGTA, MAPK10, ORC6, CD33, GADD45GIP1, MIS18A, SLC27A2, NPTX2, PRKAR2B, HMGB2, TUBG1, CXCL2, EPX, B4GALT6, HLA-DOB, ACSL5, TNFAIP3, SFTPB, PPFIA4, NLRP2, ART3, TNFSF11, TYR, LRRC17, ISG15, KCTD12, RGS1, LY6D, NAP1L3, GALNT10, AIM2, APOL1, RAD51AP1, MYBPC2, BST1, PIGR, CHEK1, WDR46, ZFP36, PHC1, CETN3, CCT8, GJC1, CCN5, MAP3K6, CCL5, FCER1A, PELI1, CCT5, POFUT1, NEK2, ENDOG, S100A6, CD163, A1CF, FBL, CCN4, FMO3, RFC4, CDH17, TDO2, RASIP1, FCGR2A, SCARF1, GALC, HDC, FOXD1, TSPYL5, RAD54B, SORBS2, SFRP4, CENPI, SCGB2A1, CTSV, RAB3B, P2RY13, FBXO17, SPTA1, LILRB2, CYRIA, CFAP46, C5AR1, ALPL, ACADL, PSMD6, ICA1, PLS1, TARS1, TRIM28, CCN2, ASPM, XAF1, PRAME, KNTC1, POF1B, MAFB, FMOD, SLC2A6, SLCO2B1, LGALS4, RAPGEF5, CLIC5, LMO3, CCL21, PLXDC2, GABRB1, COL10A1, FJX1, CFLAR, PRSS21, FXYD6, ENTPD1, RDH11, MAGEA12, GSTM3, RNF19B, BMP8A, PMEL, CHRM3, MRPS2, POLQ, COL3A1, TNFRSF1B, AXL, KIZ, GPI, STC2, HELLS, TLR7, DHX58, GART, AKAP13, ARHGAP33, PSMB7, NIPAL2, GYPE, CD93, GBE1, CD3D, ITGAM, MYLK, PDLIM3, HERC4, DENND1B, APOB, WNT5B, CYP2C18, LAMP5, MYL4, MTHFD2, TAP1, FTCD, RBMS2, LGR5, SNRPF, S100A3, DPYD, ZIC1, PDZK1IP1, PILRA, PLAU, CRIP1, PLTP, GBP1, SYNGR2, IRF8, LCK, KIF15, LAMA2, WASF1, FCN3, DLGAP5, DPT, CD74, CD6, PAX6, ABCA8, LFNG, TIMM8A, SUSD6, CCL19, KLF5, LRFN4, LGALS3BP, SYN1, ATP2C2, BSG, CDCP1, F13A1, FABP4, TBPL1, HBB, RPL39L, MTTP, DAPK2, TFEB, ADA, RAI2, MSR1, CAV1, IL20RA, CHST7, TLR8, RASAL2, CENPU, SRC, CST1, CA8, INHBE, GJA4, CHI3L1, TAF15, INTS13, LIPA, EXOSC9, GPR65, PPAT, SYNJ2, C1orf116, IL4R, KPNA2, CCDC85B, CD86, SMC1A, CCNB2, MYO6, ROBO2, RENBP, SLC16A1, MMRN1, KIF2A, SYNC, INHBB, KCNH2, CLDN5, PRR15L, SKA1, TNFRSF21, INSIG1, FGFBP1, FGA, RARRES1, CCR7, POLR2F, LYVE1, CYP2F1, EMCN, TIMELESS, POPDC3, H2AZ1, TSC22D3, QDPR, BRSK2, CCL7, CEP76, PTPRB, INCENP, AQP9, CA6, GZMB, RHBG, HS3ST3A1, DTWD1, SLC16A4, SRM, MAGEA6, POLR3K, HBZ, NMRK2, CEACAM5, FEN1, KLRD1, EGF, SLC37A1, FILIP1L, TNFSF13, DNMT1, TIMM50, SLCO4C1, NCAPD3, HNF4G, KDR, IDS, SPON1, GZMH, CEACAM8, FRK, KCNK12, SPINK1, E2F8, CEACAM1, DHRS2, AQP4, TMEM140, KANK3, UGT2B15, TAPBPL, FCRL2, MSH2, ITIH2, CCNB1IP1, HBEGF, EMC1, MRE11, BEAN1, CSF1R, LPL, PRPF4, SNRNP40, TPTE, MYT1L, PHACTR1, PLA2G1B, RDX, VIPR1, SLAMF7, CTNND2, IFI6, NDST4, BGN, CLEC4A, PAQR5, DHRS3, ALB, SCNN1A, DLK1, ETFB, ENPP2, SCIN, FABP7, NEFM, APOA1, HSPD1, ABCA1, PBLD, CDC25A, NRCAM, PARVA, MCM6, GPER1, SALL1, HERC6, PFDN4, ERBB2, SPP1, NUDT11, ELF5, GFAP, GPR143, AGTR1, RGS5, MAP1B, MUC4, ST14, PPP1R12B, NAV3, NMD3, DPEP2, ARHGEF5, AQP5, TSPAN12, SSUH2, CD8B, HLA-DRB4, NFIB, MSX2, ST3GAL5, SPINK5, AJAP1, IL5RA, NUPR1, FGG, NPC2, SLA, ACSM3, AQP1, EIF2S3, AGMAT, TUBB, CTBP2, N4BP2L1, CPD, IPO5, SYDE1, AGTR2, TNIP3, MAP3K5, NR3C2, NCAPG2, LYPD3, ZNF750, EEF2KMT, TGFBR3, POLE2, RACGAP1, EMC9, AKR1D1, BEX1, MMP12, CEBPD, HLA-B, SLITRK5, MYH6, THBS1, IRAK3, AHNAK, NEBL, ELOVL6, NEDD9, ADGRE3, RFC3, MATK, PCDH17, FUCA1, NUAK1, MCM5, NAALAD2, TNFSF10, BAMBI, ELOVL4, NLGN1, FAM169A, MAGOHB, TYROBP, VAMP5, PAPSS2, PRAMEF11, NTF3, TLR2, PACSIN3, SOX5, CTSG, PLK1, ASPN, SH3YL1, HAS2, RASGRP3, DDX39A, HDDC2, MCM4, MAP3K8, POLA1, ABCC3, ATP1B3, HACD3, ASS1, TPX2, ANK1, SLC7A5
Column: Table_1.XLSX-DEGs_and_common_DEGs-Unnamed_6

Paper: PMC8209499 (part 1 of 2)
